Paper: PMC10799903 (part 2 of 2)
Source: Rummagene, which extracts columns of genes from supplementary tables. Genes are given as human symbols even where the study used another organism, and not in the table's order.

Column: 41467_2024_44958_MOESM6_ESM.xlsx-Figure_1g-Volcano_Plot_-_Calu-3
Genes (936): PROM2 PLXNA1 YWHAQ RPS11 IPO7 EPN1 H2AC21 VPS4A CSNK1A1 ANXA5 NAP1L1 ACTN4 PLCB3 GEMIN5 SORD YWHAG OAS1 ENO1 CLDN23 AFDN HLA-A HLA-DMB AKR1C3 PHGDH SPAST PSMD3 CLDN3 VAMP8 CCT4 LDHA RPL4 NMT1 EIF4A2 EIF3D MON2 PGM1 GFPT1 EPRS1 ITGB5 RPL17 CFL1 CSRP1 ARCN1 DSP RHOF APOBEC3C RPL15 LCN2 BZW2 YWHAE HSP90B1 LGALS3 MVP RAB22A CAPN7 RPL10 FN1 PLEC COPB2 OTUB1 NHERF1 LRRC57 FASN WARS1 THEM6 MYO1B DNAJC5 H2BC5 SSB ATP2A2 TXNRD1 RPS27A RAB8A CAD ATP1B3 GNA13 BAIAP2 RHEB HSP90AA1 DDX3X PPP1CB CHMP2A EPS8L1 LAMA3 NPEPPS YBX1 RPS15A ALDH1A2 CBLC MFGE8 CORO1B RPS5 CRYZ TAOK1 ADGRG6 P4HB TOM1L1 APRT PTPN23 MYRF EIF3B SDCBP EPB41L2 PSMC6 RPL32 AKR1B10 CLINT1 RHOG IGF2BP3 FGFBP1 RALB PATJ RARRES1 PKM FLOT2 CDC42 ATIC CHMP5 PRMT1 KIF5B CNBP GPI FAM3C CD276 CDC37 EGFR LSM4 PAK4 ALDH3B1 HSPD1 ACTL6A OCLN SNAP23 NANS PNPO NAPA AIMP1 F11R STK25 CCT8 SEPTIN9 XPO5 EZR SERPINB1 TACSTD2 SHMT1 AHNAK SLC44A4 ACE2 LRRC47 TAOK3 DSG2 ARHGDIA PFKL CASK LMAN1 IQGAP3 ABCE1 MAPK13 HMGA1 GRB7 ACTA1 RAB21 DDT S100A11 AKR7A2 LARS1 MDH2 MYOF GOLIM4 CLDN4 PSMD7 CD47 CD109 SCAMP1 EEF2 LY75 SRSF1 RAB35 FXR1 ITGA2 TPI1 STK10 DDX17 NOSTRIN ITGB6 SLC12A7 RAB1B SNRNP200 PACSIN3 IL1RAP RPS2 RAB25 CPNE1 ADGRF1 PLD1 PROM1 ADD1 TMC4 MYH9 CYRIB ACE EPHA2 PSMC4 DNAJA2 PKP3 PSMD6 SET ITGB8 GLG1 RAB7A CARMIL1 ANXA7 SNX33 KIAA1549L RHOC CXCL5 LAMC2 CD44 DYNC1H1 RCC2 TSPAN15 HIP1R ITGB3 DDX39B PTTG1IP HMGN4 WASL PLK1 BSG TRAF4 RAB2A NF2 TUBA4A GIPC2 MYADM PSMA7 ZC3HAV1 PPP2R1A CD151 MYH14 SNX2 ANXA6 LAMC1 ACACA TUBA1B LSR ZDHHC5 TKT IST1 FSCN1 RBBP7 TSPAN1 EIF2S3 SF3B1 CLIC1 IDH1 ARRDC1 FDPS DNAJB1 GNAI1 PDIA3 ITGAV AARS1 CORO1C RAB10 NUP37 CTNNB1 HSPA5 NONO CCT6A ULK3 CNDP2 PRKCI CALR RPS9 PICALM PPP2CB MELTF TES GRHPR RPS20 RPL7A SLC3A2 PSMD11 GNA11 HSPA8 G3BP2 ARFGEF1 PSMB1 GNA14 PSMA4 ACTR2 TMBIM1 ACLY HNRNPA2B1 YARS1 PDIA6 CFTR LAMA5 ABCB1 RNF213 H2BC12 BAIAP2L2 RPS23 CD9 ALDOA PPP2R2A CD2AP RPL3 HNRNPA1 OAS2 RASA1 TTYH3 NME2 HSPB1 VPS36 OSBP CCT5 ILK JUP VASP H2AC25 LYN EPS8 SPINT2 RPSA GGT1 GPRC5B SOD1 ANXA4 INPP4B CD59 SLC1A1 MGAM2 ADAM10 RTN4 H1-5 QDPR TMEM59 CTTN MSN PHLDA2 RPL5 MYO6 SMS STAMBP EEF1G CAPS GIPC1 SLC7A5 HSPA1A CAPZB RPL18A GNAQ EHD2 ITGB4 CD55 NUDCD1 EIF5A GARS1 YWHAB CD46 CHMP3 PSMD1 RPL8 CEP55 USP14 IARS1 DARS1 PI4KA LAMB3 GMPS TPM1 CAPZA1 COPB1 PRXL2B MITD1 EIF3I HSPG2 CYB5R2 SFN RAB13 GART ROR1 STXBP2 SEPTIN7 RAB5B PABPC1 EPS8L2 YWHAZ MUC13 RPS6 CD63 GJB1 CAPN2 CACNA2D1 PSMC5 TNIK AP1G1 VAT1 RRAS TRIM28 TM9SF2 AHCY ISG15 DPP4 NLRP2 STX4 FKBP4 RNF128 ARF3 MTAP PITPNB GOLPH3 VCP PSMB7 NCKAP1 NT5E SLC5A1 UGDH ACSL4 COL18A1 H2BC21 APLP2 GALK1 CARM1 ALDH7A1 CLU PTPRJ TBCA RPL37A S100A16 RAB5C ADAM9 H1-2 PCMT1 AGL SDCBP2 PTPRF ADGRG1 MUC5AC RRAS2 GULP1 ACTR3 LIN7C TGM2 FN3KRP CYB5R3 TPT1 DHX9 VPS4B HLA-B PGD LAMB1 CDK1 JAK1 ERBB2 USP9X TSPAN8 STK26 RAB11B PSMA6 EML4 ARPC2 RPL27A PHLDA1 EIF2S1 PARP9 SLC44A1 PRKCA NAPG UBASH3B GPM6A TOLLIP FLNA TFRC RACK1 PPIB BCAP31 DIAPH1 CNP CEACAM6 KIF23 WDR1 NPNT H2AJ GPRC5A TSPAN6 EPHB4 PACSIN2 ATP1A1 GSTP1 NAMPT ITGA1 TMA7 MTHFD1 PSMA3 CLTC STX2 XRCC5 OLA1 SEPTIN2 MYO1D DCPS MYO1C SLC6A14 SH3BP4 ITGB1 SRC PSMC1 PLS1 UBA2 ARHGAP18 GNAI2 CAND1 PSMD14 CAPN1 MUC1 RALA TICAM2 NUCLEOLIN G6PD GSR HNRNPD EPHA3 HSPH1 MVB12A DNAJA1 VTA1 SF3B3 PSMA1 GNAI3 TSG101 SIRPA H2AZ2 AP2M1 SND1 EHD1 PLEKHB2 SEC23B CDC42BPB TM4SF1 MARK2 EIF3M STK3 ACTN1 PRKDC AP2B1 SLK IMPDH2 PDCD6IP XRCC6 QARS1 PURB NUCB1 RPS17 KPNB1 EPHB2 HSPA4 FLII SLC1A5 FLNB PDE8A HGS SEC23A IFITM3 PYGL STARD3 PRDX2 PPIA RHOA ERBB3 STXBP1 GNB2 DHX15 DDR1 UGP2 LPP CMPK1 ATP2B1 PPL SLC12A2 CKAP5 S100A10 SLC20A2 CCDC50 EEF1A2 SRI TJP2 DBNL ICAM1 SEC11A DDX1 F3 PFKP SYTL4 SNRNP40 CACYBP ST13 CPNE3 MME IQGAP1 LAMP2 RRP9 PALS1 CHMP1B EIPR1 RUVBL1 SERPINA3 PTP4A2 STMN1 UBA1 MPST DDX6 MYO1E HMGCS1 CEACAM1 ALB PTPRK RAB23 STK24 CSDE1 RTCB MET DKC1 MDH1 FLOT1 RTN3 OSTF1 GMDS HNMT PSMD2 H1-0 RPS3A MLF1 MCM7 PEF1 HSPA9 GPRC5C MAPRE2 GNB1 LNPEP MCM4 DOCK9 BST1 CCM2 RACGAP1 ARHGAP1 RPL22 RP2 NAA15 CSNK2A1 YWHAH RPL30 UBA6 MACROH2A1 PRDX6 CCT7 RPS10 PROCR PSMB8 EIF3A EFR3A TMED10 TEKT4 BROX ADH5 GDI2 MBLAC2 MAT2A MACC1 ARPC1B CCNY RSU1 PLSCR1 RHOB VPS45 PCDH1 ANXA2 PRDX1 GCN1 TOP2A DDAH1 SMPDL3B RARS1 TUBB ALDH1A3 FRK RAN HYOU1 USO1 GAPDH TXN PAICS SLC16A1 CAPN6 CD14 VCL ST14 NCEH1 ANXA1 STX3 EIF4A3 CBR1 CANX SRGAP2 RUVBL2 HNRNPU ITCH CHMP4B PARP4 RPS13 AP2A1 ADGRE5 KRAS CCNB1 PCNA LMNA CCT3 DIP2B PDXK NPM1 EEF1D CCT2 RPL10A ARPC3 CSE1L ALDH9A1 CSTB CLIC4 CPD HNRNPF PRPF19 ATP9A STIP1 PSMB5 HMGN2 RPL6 MGRN1 NEDD4L RPL21 SNX18 EIF4G1 TPM3 HUWE1 VPS35 TEP1 SLC44A2 CTPS1 NBEAL2 LIMS1 EIF2S2 OAS3 HSH2D BAIAP2L1 RPL7 PLXNB2 ITGA6 MAPRE1 PTGFRN GNB4 RPS16 RAB8B GRK6 ANO6 GYS1 CYFIP1 EHD4 NPTN CSNK1G3 ACP1 AP2A2 ANXA13 EXOC1 SCAMP3 TCP1 MARVELD3 TLNRD1 ESD TUBB4B COPA VPS25 DTX3L H4C1 APEH MAP4K4 KARS1 STRAP RAB1A RPL35A RPL11 PREP TPP2 C1orf116 TTLL12 CAP1 PPA1 RAC1 PDLIM5 EIF3C RPS26 PSMB10 LDHB HSP90AB1 ATP2C1 KRIT1 CAB39 PLAU EIF4A1 SPTBN1 G3BP1 AGRN PTPRB PKP2 RPL18 MEAK7 MEMO1 MX1 SPTAN1 ANXA11 PRPS1 SEMA7A PVR TAOK2 EIF3L TINAGL1 ACTG1 GANAB NIBAN2 TM9SF4 CTNNA1 RPL13 PPP1CA CTNND1 ADK UEVLD DNAJC7 TOP1 EEPD1 CPNE8 ALCAM ATG16L1 LGALS3BP CHMP1A SLC2A1 NPC1L1 TLN1 CAPN5 PFN1 PTGES3 EEA1 ARF6 RAB11FIP1 RPS4X TMC5 EPB41L1 MCM2 CHMP4C SPOCK2 TJP1 DNAJB6 GSTM3 ATP1B1 SQSTM1 EPCAM COPG1 MOB1A PGAM1 DDB1 GNAS PRDX4 LGALS9 RPLP0 MINK1 MCM6 GPC4 ANXA3 LASP1 LGALS4 TOM1 RAP2B ARPC1A APPL2 HLA-DRB3 PSMC3 YES1 LMAN2 AIDA CDCP1 UBE2L3 FKBP1A TAGLN2 TRIM25 ACAT2 RAP1B PA2G4 PSME2 NQO1 PYGB RPS8 FABP5 PARP1 NARS1 PFN2 STAT1 PGK1 WDR82 VARS1 DNASE1L1 PYCR3 ATRN RPS3 DSTN CELF1 CHMP6 MST1R FARSB ACOT7 VILL ITGA3 RDX STOM CHMP2B VPS28 HNRNPK MBP DPYSL2 PDCD6 CEMIP2 CC2D1A PDCD10 RAB14 PDIA4 LAP3 GSPT1

Column: 41467_2024_44958_MOESM6_ESM.xlsx-Figure_1g-Histogram_-_Calu-3
Genes (98): COPA STIP1 SEC23A SNRNP200 PSMB7 ACLY RPS5 PSMA7 KARS1 DHX15 RAN ADH5 EIF3L TXNRD1 PA2G4 USP9X UGP2 NPM1 ARHGAP1 G3BP2 LMAN1 NAP1L1 PSMD1 XRCC6 EIF2S1 USP14 PKM DDX17 CAP1 COPG1 HNRNPA2B1 PLEC EML4 DPYSL2 DARS1 SND1 HNRNPA1 PRPF19 MTHFD1 PSMA1 DKC1 EIF4G1 DDX39B FLNB ATG16L1 SPTBN1 AARS1 GMPS TPM3 LSM4 ACACA FASN SRI EIF3D PYGB LRRC47 VARS1 ALDH1A3 WDR1 G3BP1 YBX1 HSP90AB1 CNBP EIF3I G6PD PSMA6 HNRNPD GFPT1 H2AC21 GSPT1 PSMA3 RPS10 PDXK ACTN4 RPS13 ALDH1A2 H2AZ2 EPRS1 DYNC1H1 TOP1 SPTAN1 CCT8 EIF3M EEF2 HMGN2 TEP1 STRAP USO1 PSMD2 AIMP1 CSE1L CCT3 PPP2CB EIF4A3 VCP CBR1 SET PSMD7

Column: 41467_2024_44958_MOESM6_ESM.xlsx-Figure_3d-Protein
Genes (100): PRNP TGM2 RPS13 RPL3 RAB1B CCT4 CCT3 SYNCRIP PSMD7 YBX3 IMPDH2 EPRS1 RPL14 COL18A1 STRAP CFL1 SLC3A2 ACLY G6PD RPS11 HSPG2 CD59 IGF2BP1 HNRNPH1 GNAI3 PPIA TM9SF2 HNRNPA1 RPL7A SLC7A5 RPL5 PABPC4 PABPC1 PFKP PSMC5 MYOF RPS15A FLNA ZC3HAV1 CD151 AGRN CCT5 PSMD1 DHX9 EGFR GALNT2 H2BC14 TM4SF1 ATP1A1 RPL8 DDX3X NUDT21 CCT2 NQO1 G3BP2 TCP1 HSP90AA1 CCT6A RAB6A DNAJA1 RUVBL2 PSMD2 H1-2 PPP1CB PKM RPL15 SLC2A1 G3BP1 FASN LDHB RPS2 SFPQ TLN1 EIF5A SEC23A NT5E RPS9 PSMD3 TUBB4B RPS3A ARF3 YBX1 PODXL LAMA5 VIM ALDH1A1 RPS26 MVP UGDH ITGA3 TUBA1B SERBP1 MELTF HLA-A ITGB1 CCT8 SPTBN1 RPL7 DYNC1H1 TUBB

Column: 41467_2024_44958_MOESM6_ESM.xlsx-Figure_4a-Unnamed_0; 41467_2024_44958_MOESM6_ESM.xlsx-Figure_4a-Unnamed_2; 41467_2024_44958_MOESM6_ESM.xlsx-Supplementary_Figure_4b-Unnamed_2
Genes (5): YBX3 YBX1 IGF2BP3 IGF2BP1 PABPC1

Column: 41467_2024_44958_MOESM6_ESM.xlsx-Supplementary_Figure_3a-192_elements_included_exclusively_in_A549-ACE2
Genes (192): GNB2 APOBEC3C TUBB PDCD6 PSMD4 RPS18 ANXA1 GSR RPL35A NME2 TSPAN14 RPL27 ANXA2 ANXA4 ATP1B3 HSPA1A TCP1 HNRNPC LIMS1 CAPN2 TKT LAMB1 BROX ACTN1 YWHAB EEF1G CTNNA1 GNAS ACE2 ANXA6 RPL4 RPL23 EPHA2 SQSTM1 PSMC4 ALDH3B1 BASP1 TM9SF3 VPS35 ITGA2 PFN1 HSPA8 KPNB1 GPRC5A CAD RPL30 TFRC RPL17 SYNCRIP GNB1 ANXA11 C8B CTNNB1 RPL21 TPP2 RHOA HSPA4 CCT4 RPL10 YWHAE UBA1 P4HB LDHB HNRNPK HNRNPA3 CORO1C IGF2BP3 CA12 CLTC H2BC12 RPS17 COPB1 RAB2A ATP2B1 GDI2 TMED10 GNAI1 KIF23 RPL10A SLC2A3 FAM3C RHOG PARP4 ACO1 CALR PSMC1 CD109 ENO1 RPS6 RAB10 TPM4 GPRC5C LDHA CLIC1 ILF2 RPS14 ITGB4 ITGA6 ADAM10 MACROH2A1 ARHGDIA ITGB5 EGFR RTN4 DNAJA1 YWHAG PSMC3 TPI1 ADAM9 LAMC1 PARP1 IQGAP1 RPS20 SLC1A5 PLXNB2 RPS9 BPNT2 EIF2S3 UBR4 PCBP1 ARPC1B ITGAV HNRNPH1 CPNE3 CD9 KIF5B PGAM1 MELTF CLU PGK1 CAV1 STRA6 RPL13A EZR SEPTIN2 RPLP0 TSPAN6 FLOT1 RPL18 BSG CSNK2A1 XRCC5 H1-4 CCT5 RPS16 CPNE2 TRIM47 PAICS GPI CD44 DDX6 ATP1A1 GAPDH PSMB5 EIF3C PDIA3 GGT1 ACTG1 CCT7 PRDX6 MYO1C PDCD6IP PCBP2 MARCKS EIF3A PPP1CA RPL6 C1QBP ANPEP PSMD12 ACTR3 RPL18A TUBB4B AKR1B10 RPL5 RUVBL1 ALDH3A1 OAS3 MSN CNP PTGFRN PTBP1 NQO1 AKR1B1 APP EIF5A RPS24 RRAS KTN1 TGFBI AKR1C2 H4C1

Column: 41467_2024_44958_MOESM6_ESM.xlsx-Supplementary_Figure_3a-35_common_elements_in_A549-ACE2_and_Calu-3
Genes (34): HMGA1 DPYSL2 FLNB PSMD6 EIF4A1 CCT8 TOP1 COPA VCP EIF3L RPS8 PKM NAP1L1 HSP90AA1 EEF2 DARS1 SPTAN1 KARS1 NPM1 FASN CAP1 ALDOA MTHFD1 G3BP2 XRCC6 HNRNPA2B1 SEPTIN7 G6PD ATIC RPS5 SPTBN1 ACTN4 SND1 ACLY

Column: 41467_2024_44958_MOESM6_ESM.xlsx-Supplementary_Figure_3a-70_elements_included_exclusively_in_Calu-3
Genes (70): PSMA3 LRRC47 ALDH1A2 USP14 EPRS1 PDXK ADH5 PA2G4 TPM1 EIF2S2 DKC1 PRPF19 LSM4 GFPT1 EIF2S1 LMAN1 EIF3M TPM3 MCM7 COPG1 HSP90AB1 EIF4G1 SRI SET EIF4A3 CSE1L SEC23A DDX39B SNRNP200 TXNRD1 AARS1 EIF3D ARHGAP1 SSB EIF3I CNBP HNRNPD SNRNP40 PPP2CB DDX17 AIMP1 STAT1 VARS1 ALDH1A3 GMPS UGP2 PSMA1 USO1 RPL22 USP9X ATG16L1 PYGB ACACA WDR1 RAN PSMA6 HMGN2 STIP1 GSPT1 DHX15 RPS10 PSMA7 CBR1 H2AC21 PSMB7 IPO7 PLEC TEP1 EML4 H2AZ2

Column: 41467_2024_44958_MOESM6_ESM.xlsx-Supplementary_Figure_3a-13_common_elements_in_A549-ACE2_Calu-3_and_Affinity_capture
Genes (13): HNRNPA1 CCT2 DYNC1H1 YBX1 STRAP RPS13 PSMD2 RPL7A PSMD1 G3BP1 CCT3 FLNA PSMC5

Column: 41467_2024_44958_MOESM6_ESM.xlsx-Supplementary_Figure_3a-44_common_elements_in_A549-ACE2_and_Affinity_capture
Genes (44): VIM SLC7A5 CD151 TLN1 IGF2BP1 TM9SF2 ITGA3 RPL14 RPS2 RPS11 ALDH1A1 UGDH RUVBL2 RPL7 RPL15 TGM2 GALNT2 HNRNPU DDX3X PFKP RPS3A PSMD3 SLC3A2 YBX3 NT5E LGALS3BP RPL3 MVP MYOF ZC3HAV1 ITGB1 RPS26 COL18A1 RAB6A HLA-A RPS4X IMPDH2 PABPC1 RPL8 AGRN CFL1 DHX9 CCT6A HSPG2

Column: 41467_2024_44958_MOESM6_ESM.xlsx-Supplementary_Figure_3a-12_elements_included_exclusively_in_Affinity_capture
Genes (12): PPP1CB SLC2A1 LAMA5 CD59 PODXL SFPQ PRNP ARF3 GNAI3 TM4SF1 PABPC4 NUDT21

Column: 41467_2024_44958_MOESM6_ESM.xlsx-Supplementary_Fig_7-All_quantified_proteins
Genes (343): TLN1 SND1 SLC2A3 CNP RUVBL2 DYNC1H1 IGF2BP1 RPL21 MVP ANPEP PSMD3 CORO1C CALR EEF1G DSP WDR1 SYNCRIP ITGA6 PGAM1 ACTA1 APP PFKP MYH9 CCT5 H4C1 TGM2 EIF5A PSMB1 GDI2 TPI1 TGM3 RPL27 TPP2 BSG AHNAK AKR1B10 VCL EPHA2 RPS18 HSPA5 SEPTIN2 DARS1 RPS14 PSMD1 ANXA2 RAC1 HNRNPA3 S100A8 PPP1CA GAPDH PTGFRN ARF3 DPYSL2 ACO1 RPS17 NAP1L1 RPL8 EIF3L ARF6 RPS13 PRDX6 GPRC5A C1QBP LDHB VCP HNRNPC LAMC1 IQGAP1 ACTG1 TPM4 RPS3A AKR1C2 MYOF OAS3 PSMB5 GNB1 RPS11 RPS3 PCBP1 SERPINB3 ADAM10 CASP14 BROX CCT6A RPL7 KIF23 PPIA CD109 RPS9 G6PD RAB6A IMPDH2 RUVBL1 RPL14 SLC3A2 H2AC14 RRAS NPM1 VPS35 HSPA8 ATP1B3 NT5E TUBB4B NME2 G3BP2 TM9SF3 DSG1 FLNB H2BC12 SPTAN1 MELTF FAM3C ALDH1A1 EGFR TRIM47 PSMC3 HSPA1A XRCC5 PSMD6 AHCY RPS5 TSPAN6 ILF2 EEF2 PSMD12 GNAI2 ITGB4 MACROH2A1 PSMA3 RPL6 HNRNPH1 ANXA1 ATP1A1 ATIC ITGB5 BLMH HSPD1 HLA-B G3BP1 HSPA4 CAP1 RPL30 JUP YWHAQ LDHA ITGB1 PKM CTNNA1 FERMT3 RPL15 CCT8 TM9SF2 ITGA3 UGDH RPL17 EIF3A C8B APOBEC3C EIF3C RPS8 EIF2S3 ADAM9 ACLY PCBP2 P4HB RPL10A MTHFD1 YWHAB FN1 SDCBP ITGA2 FLNA ALDH3B1 PAICS IGF2BP3 H1-4 GNAI1 YWHAG DDX3X HLA-A RPS26 RPL4 TSPAN14 SBSN UBR4 ANXA6 CPNE2 PABPC1 NQO1 EIF4A1 SPTBN1 RAB2A STRA6 FTH1 CAPN2 ACTR3 ILK ARG1 GGT1 ACTN4 PSMD2 COL18A1 HNRNPU CLIC1 GSDMA ZC3HAV1 YBX3 ALDOA LIMS1 CPNE3 RPL5 YWHAZ RAN KIF5B LMNA PGK1 ANXA11 VIM TUBB GSR KPNB1 LGALS3BP GNB2 PDCD6IP ACTN1 RAB10 HSP90AA1 PSMC4 RPL10 ITGAV CSNK2A1 RPS20 CLU ANXA4 OLFML3 PSMB3 ARHGDIA RPL13A DNAJA1 YWHAE RTN4 HNRNPK ARPC1B TOP1 PARP1 PTBP1 COPA YBX1 PLXNB2 EZR PARP4 RPL18 SQSTM1 GPI RPS24 BASP1 ENO1 PSMC1 MYO1C PSMA7 H3C15 CD9 TAGLN2 DDX6 RPL23 LAMB1 ANXA5 RHOG PSMC5 GNAS STRAP RPL7A CAD RAB5C LAMA5 PSMD4 CA12 CCT3 KARS1 HSP90B1 HSPB1 RPLP0 RPS16 FASN HSP90AB1 EHD3 RPS27A SLC1A5 CLTC ALDH3A1 GALNT2 BPNT2 PFN1 SEPTIN7 RPS4X RPL18A DHX9 RHOA ABCC1 PDIA3 CD44 ACE2 TXN CCT4 RPS6 SLC7A5 MARCKS AKR1B1 HNRNPA1 PSMB4 AGRN SLC2A1 CFL1 PRDX1 DSC1 CTNNB1 GPRC5C UBA1 TKT TCP1 ATP2B1 RPL3 RPL35A HNRNPA2B1 CCT2 RPS2 COPB1 MSN RPLP2 TMED10 TFRC PARVB PDCD6 CD151 TGFBI CCT7 HSPG2 FLOT1 XRCC6 RAP1B KTN1 PKP1 CAV1

Column: 41467_2024_44958_MOESM6_ESM.xlsx-Supplementary_Fig_7-Enriched_protein_in_interaction_with_viral_structural_protein
Genes (197): RPL7A CA12 ALDOA XRCC5 EIF4A1 ITGA6 CD151 ATP1A1 CALR RPL6 YBX3 RPL35A PPP1CA GNAI1 HNRNPU LGALS3BP RPL7 RHOG ZC3HAV1 GDI2 ACLY RPL18 PRDX6 CLIC1 LAMC1 UBA1 ILF2 PSMD1 YWHAG RPL3 ACTN1 RAB6A RPS13 EPHA2 GPI KTN1 RHOA RPL8 APOBEC3C MYO1C SND1 RPL13A PCBP2 SLC3A2 SPTBN1 ACE2 H4C1 COPA ACTN4 HNRNPC HSPA4 VPS35 RPL5 ALDH3B1 ADAM10 TPM4 GPRC5A LDHB GNAS HNRNPA1 VIM SQSTM1 CFL1 RPL14 PARP1 ATP2B1 FLOT1 DNAJA1 RPL17 MSN RPS24 CLU ARPC1B RPS6 SYNCRIP ATP1B3 RPS11 AKR1B1 IGF2BP3 ATIC H2BC12 RPL15 RPL4 HNRNPA3 DDX3X RUVBL2 MTHFD1 YBX1 PSMD6 EIF2S3 DARS1 TM9SF3 H1-4 P4HB EEF2 RPS9 PFN1 PKM CNP GPRC5C ALDH1A1 SLC1A5 RAB2A MYOF UBR4 NQO1 ITGA2 HSPA8 UGDH MARCKS G3BP1 RPS26 IMPDH2 RPS17 APP PSMD2 PTBP1 TLN1 PLXNB2 TM9SF2 PABPC1 CD44 PSMD4 HLA-A ITGB5 RAB10 SPTAN1 TUBB PSMC1 ACTR3 TFRC ITGB1 CAV1 RPS5 RPL10 RPL27 ACO1 RPS4X EZR DPYSL2 RPL23 HNRNPA2B1 RPLP0 CPNE3 EGFR CTNNA1 RPL18A LDHA STRA6 KARS1 BSG PCBP1 IGF2BP1 RTN4 TUBB4B CAD RPS8 ANXA2 GSR PSMB5 RPS2 CSNK2A1 EIF3L BASP1 ITGA3 TCP1 ADAM9 C1QBP EIF5A ENO1 NME2 RPL30 CORO1C ITGAV PTGFRN RPS3A PFKP DHX9 SLC7A5 RPL10A ANXA1 STRAP GAPDH IQGAP1 KIF5B TSPAN14 G3BP2 RPL21 FLNA CLTC ARHGDIA SLC2A3 RPS14 TMED10 RPS16 CAPN2 PDIA3

Column: 41467_2024_44958_MOESM6_ESM.xlsx-Supplementary_Fig_7-Enriched_protein_in_interaction_with_viral_RNA
Genes (99): EIF3A ANXA1 PKM PTBP1 RPL3 HNRNPK ZC3HAV1 EZR PFN1 RPL6 RPS24 RPL21 KPNB1 YBX1 DDX3X RPL27 PABPC1 ENO1 PPP1CA MTHFD1 SND1 LDHB RPS13 ALDOA DHX9 PCBP2 RPS9 RPL7 STRAP RAB6A TPI1 GPI RPS6 RPS8 RPL14 CCT2 G3BP2 XRCC5 RPL17 HNRNPA3 RPS16 ANXA2 TKT EIF4A1 PARP1 RPL7A RPL15 PCBP1 NPM1 IGF2BP1 RPL5 CCT8 PGK1 HSPA8 XRCC6 HSP90AA1 RPS11 RPS26 ACTG1 RPL18A ACLY EIF5A FASN RPS2 DDX6 TM9SF2 RPL8 RPL4 FLNB G3BP1 HNRNPA2B1 HNRNPU RPS4X VIM RPL30 GAPDH HSPA4 EEF2 HNRNPC HNRNPA1 UBA1 EIF3C RPS5 SYNCRIP SQSTM1 ILF2 FLNA RPS20 RPS17 RPS3A ACTN4 TUBB4B YBX3 HNRNPH1 IGF2BP3 TUBB RPL23 RPS14 CFL1
